Paper: PMC8280824
Gene lists read by software from the paper's tables and supplementary files (Rummagene). Names were converted to human gene symbols, whatever the organism studied; row order is not kept.

Column: EMBJ-40-e106536-s004.xlsx-A-type_introns-Gene_symbol
Caption: correlated strongly with those affected by CENATAC depletion (Fig 5G, Appendix␣Fig S12B, and Dataset **EV4**)  Dataset EV4  Click here for additional data file
Genes (125): ABHD18 ACTR10 ALG3 AP2A1 AP2A2 AP4E1 ARL16 ARPC5 ARPC5L ATG9A BRCC3 BRMS1L BTAF1 C17orf75 CACNA1H CCDC43 CDK5 CEP170 CEP170B CIP2A CRNKL1 CRTC2 CRTC3 CRYZL1 CTNNBL1 CUL4A CUL4B DCP2 DDB1 DIAPH1 DIAPH2 DIAPH3 DNA2 E2F1 E2F2 E2F4 E2F5 E2F6 ERCC5 FIRRM GATD3 GBE1 GMFB GPAA1 HIP1 HNRNPL HNRNPLL HSBP1 HSBP1L1 ICE1 IFT80 IK IPO11 IPO5 IPO9 KCMF1 KIAA1328 KIFAP3 LOC102724023 LSG1 MCMBP MED23 MIOS MORC3 MORC4 MSH3 NAA60 NOL8 NOP2 NR2C2AP NUP210 PAXIP1 PCID2 PHB2 PIGB PLCD3 POLE2 PPME1 PRIM1 PRMT1 PSME3IP1 RANBP17 RASGRP1 RNF123 SLC9A6 SLC9A8 SLC9A9 SMC3 SMS SMYD2 SPC24 SPCS2 SPCS3 SRSF10 STX10 STX6 SUDS3 TBC1D32 TCEA1 TGS1 THOC2 TM2D1 TMEM181 TMEM231 TMEM87A TMEM87B TOP6BL TRAPPC2 TRAPPC9 TRIT1 UBR3 VEZT WDR1 WDR11 WDR91 XPO4 XPO5 XPO7 ZC3H4 ZC3H8 ZC3HC1 ZCCHC8 ZDHHC13 ZDHHC14 ZDHHC17

Column: EMBJ-40-e106536-s004.xlsx-G-type_introns-Gene_symbol
Caption: correlated strongly with those affected by CENATAC depletion (Fig 5G, Appendix␣Fig S12B, and Dataset **EV4**)  Dataset EV4  Click here for additional data file
Genes (140): AHCTF1 AIRIM ALG6 ALG8 AP1M1 AP4S1 ASCC2 ATP6V1A BAZ1B BRF1 BTAF1 C2CD3 CACNA2D1 CCDC134 CCDC28A CCDC43 CCNT1 CCNT2 CDC45 CENATAC CFAP44 CHD3 CHD4 CIBAR1 CLCN7 CNIH4 CNST CUL1 CUL2 DAP3 DDX18 DERL2 DYNC1LI1 EDC4 EIF4G3 EML1 EML2 EML4 EXOSC2 FIG4 FRA10AC1 GAK GOLGA7 GOSR1 HDHD5 INPP5B INTS10 INTS7 IP6K1 IPO4 KANSL2 KIFAP3 LLGL1 LSM8 LZTR1 MAEA MAGT1 MAPK1 MAPK12 MAPK8 MAPK9 MARCHF6 MCTS1 MORC3 MORC4 MYO1E MYSM1 NAA15 NAA16 NAPG NCBP1 NCBP2 NLK NUP107 NUP155 NUP160 NUP205 PCNX1 PCNX2 PCNX3 PDCD11 PDPK1 PFDN5 PIGN POLA2 POLR1E PPIL4 PPP2R2A PPP2R2D PSMC4 RAF1 RALGAPA1 RELCH RFC5 RHBDD2 RINT1 RNF121 RNF123 RNF220 RPP30 SACM1L SBNO2 SLC30A5 SLC9A6 SPG11 SPTSSA SRP68 SRP72 SRPK1 SRPK2 SSR2 SSU72 STX8 TAF2 TBCK TCTN3 THUMPD2 TMEM161B TMEM258 TMEM33 TMEM41B TNPO1 TRAIP TRAPPC2L TRAPPC8 TSPYL2 TUSC3 TXNRD2 UBL5 UFD1 USO1 USP14 VPS35 WDFY1 WDFY2 WDR41 WLS XRCC5 ZCCHC8 ZFC3H1

Column: EMBJ-40-e106536-s010.xlsx-Scores-Ensembl_Gene_ID
Caption: (U12‐dependent) spliceosome complex, including the recently discovered SCNM1 (Bai et␣al, 2021) (Fig 3B, Table **EV2**)  Table␣EV2  Click here for additional data file
Genes (395): ABCD3 ABHD17A ABHD18 ACO1 ACSS1 ADISSP ADPGK AGPAT4 AGPAT5 AGXT2 AIRIM AKAP17A ALDH7A1 AMBRA1 AMDHD1 ANKRD23 ANKRD34C ANKRD50 ANKRD61 ANP32A APOA4 ARID1B ASB11 ASCL5 ATAD3A ATOSA ATR BABAM2 BBS10 BECN1 BHMT BICRA C10orf90 C1orf52 C1orf74 C2orf69 C6orf120 C6orf58 CAMKMT CASKIN1 CCT8 CD48 CDCA7L CDK10 CDK18 CDK20 CDKN1A CENPA CENPF CENPO CEP192 CEP97 CHAC1 CHERP CHIC1 CHMP2B CHORDC1 CHURC1 CINP CLTA CNOT10 COIL COPS8 CPLANE2 CPTP CREG1 CSKMT CST9L CTC1 CTHRC1 CYB561 DCAF10 DDA1 DDX39A DDX59 DECR1 DEPDC4 DGCR8 DGKA DHCR24 DHX36 DHX40 DICER1 DISC1 DISP3 DKK3 DNAJC17 DPYS DZANK1 EBPL ECI2 EDEM2 EDRF1 EEF1A1 ELAPOR2 EMSY ENDOU EOGT ERCC6L2 ERLIN1 EXT2 FAF2 FAM120B FANCE FANCF FBXL5 FBXL7 FBXO11 FBXO22 FBXO3 FBXO31 FBXO4 FBXW7 FCSK FOCAD FUOM GAREM2 GATD1 GBA2 GEMIN8 GGACT GHDC GIGYF2 GLMN GOLGA5 GORAB GPATCH3 GPRIN1 GRXCR1 HAL HARBI1 HAUS1 HAUS3 HAUS6 HAUS8 HDAC11 HDAC2 HECW1 HENMT1 HERC1 HGSNAT HINT1 HINT3 HMGN5 HMMR HNRNPU HPSE2 HRC HROB HUNK HYCC1 IFI30 INTS5 INTS7 INTS8 IVNS1ABP JAGN1 JMJD8 KANSL2 KANSL3 KCMF1 KCTD14 KIF16B KIF19 KIF22 KLHDC3 KLHL29 LARP4 LETMD1 LGMN LINS1 LOXL2 LRRC69 LRRC9 LRRIQ3 LYRM1 MAD2L1BP MAN2A2 MARF1 MBD1 MDM2 ME2 MED11 MED13 MED18 MED27 MED28 METTL22 METTL4 MFSD12 MGAT2 MGRN1 MINDY4B MKKS MKRN3 MORC3 MORN1 MPG MRPL13 MRPL18 MYCL N4BP2L2 NAA60 NABP1 NAGK NBR1 NCAPG2 NCDN NCSTN NDUFAF4 NECTIN3 NEK8 NEUROD1 NFXL1 NHLRC2 NISCH NOAZFP NOTUM NPHP3 NPL NSUN6 NUB1 NUDT22 NUDT7 NUP43 NUP58 NXPE1 ORC6 OSTC OTUB1 P4HB PANK2 PDAP1 PDHX PEX26 PEX7 PGAP4 PGAP6 PHAX PHOSPHO1 PJA1 PLAC8 PLPP6 PMPCB PNPT1 PPIG PPM1E PPM1N PROM1 PRSS12 PSMG1 PTGES PTGES2 PTGS1 PTOV1 RAB24 RAB36 RADIL RADX RBM12B RBM18 RBM41 RBM48 RBX1 RECQL RELCH RHEBL1 RIF1 RMDN3 RMI1 RNF151 RNPC3 RPL18A RPL34 RPP38 RPS29 RWDD4 SAAL1 SCAF1 SCFD2 SCP2 SDR42E1 SFT2D1 SFXN2 SGPP2 SGTA SHCBP1L SHPK SHTN1 SIDT1 SIGMAR1 SIL1 SLC16A2 SLC1A5 SLC22A5 SLC25A3 SLC25A30 SLC25A43 SLC25A44 SLC35A5 SLC35D2 SLC35E4 SMG9 SMS SMUG1 SNRNP25 SNRNP35 SNRNP48 SNTN SNUPN SNX16 SNX21 SNX24 SOD3 SPAG7 SPG11 SPG21 SPG7 SPINK9 SPPL3 SPRING1 SRD5A1 SS18 STEAP1B STK16 STX12 TAF1C TBC1D32 TECPR2 TEKT2 TGS1 THAP4 TLCD2 TLCD5 TMEM147 TMEM175 TMEM214 TMEM258 TMEM259 TMEM41B TMEM45A TMEM62 TOMM34 TPCN1 TPT1 TPX2 TRIM45 TSSC4 TTC33 TTC38 TTLL12 TUBB1 TXNDC17 TXNL4B TYW2 UBAP1 UBE2T UBIAD1 UCP3 UFSP1 UHRF2 UPB1 URB2 USP15 USP16 USP32 USP48 USP54 USPL1 VCPIP1 VIRMA WASF2 WDR11 WDR25 WDR54 WDR82 WSB2 WTAP WWC1 XPO6 YLPM1 YTHDF3 YY2 ZBTB17 ZBTB7C ZC3H3 ZCCHC8 ZCRB1 ZDHHC12 ZDHHC20 ZDHHC4 ZFPL1 ZFYVE26 ZFYVE27 ZZEF1

Column: EMBJ-40-e106536-s005.xlsx-U12_A-type-gene_symbol; EMBJ-40-e106536-s002.xlsx-U12_A-type-gene_symbol; EMBJ-40-e106536-s001.xlsx-U12_A-type-gene_symbol
Caption: showed a nearly identical response for A‐ and G‐type introns (Fig 5B and Dataset **EV2**)  Dataset EV2  Click here for additional data file
Genes (186): ABHD18 ACTR10 ALG3 AP2A1 AP2A2 AP4E1 ARL16 ARPC5 ARPC5L ATG9A BRCC3 BRMS1L BTAF1 C17orf75 CACNA1A CACNA1B CACNA1C CACNA1E CACNA1G CACNA1H CACNA1I CACNA2D3 CACNA2D4 CCDC43 CDK5 CEP170 CEP170B CIAO2B CIP2A CPLANE2 CRNKL1 CRTC1 CRTC2 CRTC3 CRYZL1 CTNNBL1 CUL4A CUL4B DCP2 DDB1 DIAPH1 DIAPH2 DIAPH3 DNA2 DRC3 E2F1 E2F2 E2F3 E2F4 E2F5 E2F6 ERCC5 FAM227A FAM227B FCHO1 FCHO2 FIRRM GATD3 GBE1 GMFB GPAA1 HIP1 HNRNPL HNRNPLL HPS1 HSBP1 HSBP1L1 ICE1 IFT80 IK INPP5B IPO11 IPO5 IPO9 KCMF1 KIAA1328 KIFAP3 LMBR1L LOC102724023 LRMDA LSG1 MATN1 MATN2 MATN3 MCMBP MED23 MIOS MORC3 MORC4 MSH3 MTG1 MYO7A MYO7B NAA60 NOL8 NOP2 NR2C2AP NUP210 PAXIP1 PCID2 PHB2 PIGB PLCD3 PLCH1 POLE2 PPME1 PRIM1 PRMT1 PROX2 PSME3IP1 RANBP17 RAPGEF1 RAPGEF3 RAPGEF4 RAPGEFL1 RASGRP1 RASGRP2 RASGRP3 RASGRP4 RECQL5 RFX7 RNF123 SCN11A SCN1A SCN2A SCN3A SCN5A SCN9A SETD1A SETD1B SFMBT2 SGIP1 SLC9A6 SLC9A7 SLC9A8 SLC9A9 SMC3 SMS SMYD2 SPAG17 SPC24 SPCS2 SPCS3 SRSF10 SRSF12 STX10 STX6 SUDS3 TBC1D32 TCEA1 TCEA2 TCEA3 TCTN1 TGS1 THOC2 TM2D1 TMEM181 TMEM231 TMEM87A TMEM87B TOP6BL TRAPPC2 TRAPPC9 TRIT1 TTC23L UBR3 USP21 VEZT VPS11 VPS52 WDR1 WDR11 WDR91 XPO4 XPO5 XPO7 ZC3H4 ZC3H6 ZC3H8 ZC3HC1 ZCCHC8 ZDHHC13 ZDHHC14 ZDHHC17 ZDHHC18 ZDHHC9

Column: EMBJ-40-e106536-s005.xlsx-U12_G-type-gene_symbol
Caption: showed a nearly identical response for A‐ and G‐type introns (Fig 5B and Dataset **EV2**)  Dataset EV2  Click here for additional data file
Genes (435): ACTL6A ACTL6B ACTMAP ADAM11 ADAT2 AGBL4 AHCTF1 AIRIM ALG12 ALG6 ALG8 ANK3 AOX1 AP1M1 AP4M1 AP4S1 ARMC9 ARMH1 ARRB1 ASCC2 ATG3 ATP6V1A ATXN10 BABAM1 BAZ1B BLTP2 BMP1 BRAF BRF1 BRMS1 BTAF1 BTN3A3 C14orf93 C2CD3 C4orf50 C5orf34 CACNA1D CACNA1S CACNA2D1 CACNA2D2 CAMKMT CAPN1 CAPN2 CAPN8 CAPN9 CAPNS1 CATSPER2 CATSPERT CCDC134 CCDC171 CCDC28A CCDC28B CCDC43 CCNK CCNT1 CCNT2 CCPG1 CCT6A CDC45 CDH1 CDIN1 CENATAC CEP126 CEP164 CEP41 CFAP44 CFAP69 CGRRF1 CHD1L CHD3 CHD4 CHD5 CIBAR1 CLCN6 CLCN7 CLSPN CNEP1R1 CNIH4 CNST COA3 COG6 CPLANE2 CRAMP1 CSAG3 CUEDC1 CUL1 CUL2 CYBA DAP3 DBF4B DCAF1 DCAF4 DCTN3 DDX18 DDX54 DERL1 DERL2 DERL3 DHRS7 DNAAF9 DOCK1 DOCK2 DOCK3 DOCK4 DOCK5 DONSON DRAM1 DRAM2 DRAP1 DRG2 DYNC1LI1 EDC4 EED EFL1 EIF3I EIF3K EIF4G3 ELOF1 EML1 EML2 EML3 EML4 ESRP1 EXO1 EXOSC1 EXOSC2 EXOSC9 FAM151B FAM194C FAM227A FAN1 FHIT FIG4 FKBP3 FRA10AC1 FRYL GAK GAR1 GARNL3 GBP1 GBP2 GBP3 GBP4 GBP5 GCA GFUS GIGYF1 GNL3 GOLGA7 GOSR1 GPHRA GPHRB GPN1 GPN2 GPN3 GRID2IP GTF2H3 HAL HARS1 HARS2 HDHD5 HFM1 HIP1R HMBS HNRNPM HTT IFT122 IFT74 IFT88 INPP5B INSIG1 INSIG2 INTS10 INTS4 INTS7 INTS8 IP6K1 IP6K2 IP6K3 IPO4 KANSL2 KATNA1 KATNIP KIAA0825 KIAA1328 KIFAP3 KRTCAP2 LAGE3 LAMB4 LHCGR LLGL1 LLGL2 LMBR1 LMBR1L LOC101929805 LRGUK LSM12 LSM5 LSM8 LTN1 LZTR1 MAEA MAGT1 MAN2A2 MAPK1 MAPK10 MAPK13 MAPK14 MAPK8 MARCHF6 MAU2 MBTPS2 MCTS1 MED14 MLST8 MLXIP MLXIPL MORC3 MORC4 MROH1 MTBP MYCBP MYH10 MYH14 MYH9 MYO10 MYO18B MYO1E MYSM1 NAA15 NAA16 NAA20 NAIP NAPG NAT10 NCBP1 NCBP2 NEDD1 NEDD4 NLK NUP107 NUP155 NUP160 NUP205 NUP210L OBSCN OCA2 OCRL ODR4 OGFOD2 ORC3 ORC4 OXCT1 PARN PARP1 PCNX1 PCNX2 PCNX3 PCTP PCYT2 PDCD11 PDE6D PDPK1 PEX16 PFDN5 PHYH PIGN PIM2 PLCB1 PLCB4 PLCD1 POLA2 POLR1E POLR2K POLR3C POLR3H PPIL4 PPP2R2A PPP2R2B PPP2R2C PPP2R2D PPP3CC PPP6C PSMC4 PTEN PUS10 PYROXD1 RAB6A RAB6B RABGGTA RABL2A RABL2B RAF1 RALGAPA1 RALGAPA2 RANBP17 RCL1 RELCH RFC5 RFX5 RHBDD2 RHBDD3 RIMS1 RINT1 RMP64 RNF121 RNF123 RNF220 RNPC3 RPF1 RPL4 RPP30 RSPH10B RSPH10B2 SACM1L SBNO1 SBNO2 SELENOM SGMS1 SLC12A4 SLC12A5 SLC12A6 SLC12A7 SLC12A9 SLC25A14 SLC25A30 SLC30A5 SLC35B4 SLC35E3 SLC44A5 SLC66A1 SLC66A3 SLC6A12 SLC8B1 SLC9A6 SLC9A7 SLC9A9 SMAP1 SMAP2 SMS SMYD3 SNRPE SPAG16 SPEG SPO11 SPTSSA SRI SRP68 SRP72 SRPK1 SRPK2 SRSF10 SSR2 SSR3 SSU72 STX8 STXBP5 STXBP5L TAF1C TAF2 TAF7L TAMM41 TAPT1 TBCE TBCK TCP1 TCTN3 TEPSIN THOC2 THUMPD2 TMEM107 TMEM150A TMEM150B TMEM150C TMEM161A TMEM161B TMEM258 TMEM33 TMEM41B TMEM44 TMEM80 TMPRSS9 TNPO1 TNPO2 TPP2 TRAIP TRAPPC10 TRAPPC11 TRAPPC2L TRAPPC8 TSPAN13 TSPAN31 TSPYL2 TTC23 TTLL9 TUSC3 TUT4 TXNDC15 TXNRD2 UBA3 UBE2H UBL5 UFD1 UGT3A1 USO1 USP10 USP14 USP2 VAC14 VASH1 VASH2 VBP1 VPS16 VPS25 VPS35 VPS35L VPS52 WDFY1 WDFY2 WDR27 WDR41 WLS XPO7 XRCC5 YBX2 ZCCHC8 ZDHHC1 ZDHHC11 ZDHHC11B ZDHHC16 ZDHHC5 ZDHHC8 ZFC3H1 ZNF207 ZPR1

Column: EMBJ-40-e106536-s002.xlsx-U12_G-type-gene_symbol; EMBJ-40-e106536-s001.xlsx-U12_G-type-gene_symbol
Caption: sites (cryptic or annotated), or both (Fig 5A and B, Appendix␣Fig S11, and Dataset **EV1**)  Dataset EV1  Click here for additional data file
Genes (439): ACTL6A ACTL6B ACTMAP ADAM11 ADAT2 AGBL4 AHCTF1 AIRIM ALG12 ALG6 ALG8 ANK3 AOX1 AP1M1 AP4M1 AP4S1 ARMC9 ARMH1 ARRB1 ASCC2 ATG3 ATP6V1A ATXN10 BABAM1 BAZ1B BLTP2 BMP1 BRAF BRF1 BRMS1 BTAF1 BTN3A3 C14orf93 C2CD3 C4orf50 C5orf34 CACNA1D CACNA1S CACNA2D1 CACNA2D2 CAMKMT CAPN1 CAPN2 CAPN8 CAPN9 CAPNS1 CATSPER2 CATSPERT CCDC134 CCDC171 CCDC28A CCDC28B CCDC43 CCNK CCNT1 CCNT2 CCPG1 CCT6A CDC45 CDH1 CDIN1 CENATAC CEP126 CEP164 CEP41 CFAP44 CFAP69 CGRRF1 CHD1L CHD3 CHD4 CHD5 CIBAR1 CLCN6 CLCN7 CLSPN CNEP1R1 CNIH4 CNST COA3 COG6 CPLANE2 CRAMP1 CSAG3 CUEDC1 CUL1 CUL2 CYBA DAP3 DBF4B DCAF1 DCAF4 DCTN3 DCTN6 DDX18 DDX54 DERL1 DERL2 DERL3 DHRS7 DNAAF9 DOCK1 DOCK2 DOCK3 DOCK4 DOCK5 DONSON DRAM1 DRAM2 DRAP1 DRG2 DYNC1LI1 EDC4 EED EFL1 EIF3I EIF3K EIF4G3 ELOF1 EML1 EML2 EML3 EML4 ESRP1 EXO1 EXOSC1 EXOSC2 EXOSC5 EXOSC9 FAM151B FAM194C FAM227A FAN1 FIG4 FKBP3 FRA10AC1 FRYL GAK GAR1 GARNL3 GBP1 GBP2 GBP3 GBP4 GBP5 GCA GFUS GIGYF1 GNL3 GOLGA7 GOSR1 GPHRA GPHRB GPN1 GPN2 GPN3 GRID2IP GTF2H3 HAL HARS1 HARS2 HDHD5 HFM1 HIP1R HMBS HNRNPM HTT IFT122 IFT74 IFT88 INPP5B INSIG1 INSIG2 INTS10 INTS4 INTS7 INTS8 IP6K1 IP6K2 IP6K3 IPO4 KANSL2 KATNA1 KATNIP KIAA0825 KIAA1328 KIFAP3 KRTCAP2 LAGE3 LAMB4 LHCGR LLGL1 LLGL2 LMBR1 LMBR1L LOC101929805 LRGUK LSM12 LSM5 LSM8 LTN1 LZTR1 MAEA MAGT1 MAN2A2 MAPK1 MAPK10 MAPK12 MAPK13 MAPK14 MAPK8 MAPK9 MARCHF6 MAU2 MBTPS2 MCTS1 MED14 MLST8 MLXIP MLXIPL MORC3 MORC4 MROH1 MTBP MYH10 MYH14 MYH9 MYO10 MYO18B MYO1E MYSM1 NAA15 NAA16 NAA20 NAIP NAPG NAT10 NCBP1 NCBP2 NEDD1 NEDD4 NLK NUP107 NUP155 NUP160 NUP205 NUP210L OBSCN OCA2 OCRL ODR4 OGFOD2 ORC3 ORC4 OXCT1 PARN PARP1 PCNX1 PCNX2 PCNX3 PCTP PCYT2 PDCD11 PDE6D PDPK1 PEX16 PFDN5 PHYH PIGN PIM2 PLCB1 PLCB4 PLCD1 POLA2 POLR1E POLR2K POLR3C POLR3H PPIL4 PPP2R2A PPP2R2B PPP2R2C PPP2R2D PPP3CC PPP6C PSMC4 PTEN PUS10 PYROXD1 RAB6A RAB6B RABGGTA RABL2A RABL2B RAF1 RALGAPA1 RALGAPA2 RANBP17 RCL1 RELCH RFC5 RFX5 RHBDD2 RHBDD3 RIMS1 RINT1 RMP64 RNF121 RNF123 RNF220 RNPC3 RPF1 RPL4 RPP30 RSPH10B RSPH10B2 SACM1L SBNO1 SBNO2 SELENOM SGMS1 SLC12A4 SLC12A5 SLC12A6 SLC12A7 SLC12A9 SLC25A14 SLC25A30 SLC30A5 SLC35B4 SLC35E3 SLC44A5 SLC66A1 SLC66A3 SLC6A12 SLC8B1 SLC9A6 SLC9A7 SLC9A9 SMAP1 SMAP2 SMS SMYD3 SNRPE SPAG16 SPEG SPG11 SPO11 SPTSSA SRI SRP68 SRP72 SRPK1 SRPK2 SRSF10 SSR2 SSR3 SSU72 STX8 STXBP5 STXBP5L TAF1C TAF2 TAF7L TAMM41 TAPT1 TBCE TBCK TCP1 TCTN3 TEPSIN THOC2 THUMPD2 TMEM107 TMEM150A TMEM150B TMEM150C TMEM161A TMEM161B TMEM258 TMEM33 TMEM41B TMEM44 TMEM80 TMPRSS9 TNPO1 TNPO2 TPP2 TRAIP TRAPPC10 TRAPPC11 TRAPPC2L TRAPPC8 TSPAN13 TSPAN31 TSPYL2 TTC23 TTLL9 TUSC3 TUT4 TXNDC15 TXNRD2 UBA3 UBE2H UBL5 UFD1 UGT3A1 UPF1 USO1 USP10 USP14 USP2 VAC14 VASH1 VASH2 VBP1 VPS16 VPS25 VPS35 VPS35L VPS52 WDFY1 WDFY2 WDR27 WDR41 WLS XPO7 XRCC5 YBX2 ZCCHC8 ZDHHC1 ZDHHC11 ZDHHC11B ZDHHC16 ZDHHC5 ZDHHC8 ZFC3H1 ZNF207 ZPR1

Column: EMBJ-40-e106536-s002.xlsx-U2_AT-AC-external_gene_name
Caption: sites (cryptic or annotated), or both (Fig 5A and B, Appendix␣Fig S11, and Dataset **EV1**)  Dataset EV1  Click here for additional data file
Genes (63): API5 ASCC1 AZIN1 BIRC3 BTN2A2 BZW1 C5orf58 CD300H CDH13 CYP2C8 DAZAP2 ELAPOR2 FBXL2 FCGR2C GALNTL5 GPR146 GSTT2 HSP90AB1 HYLS1 IQUB KDM5C KMT2E MEX3D MROH2A NAA16 NBN NDUFV3 NEB NPIPB3 OCRL ODF2 P2RX4 PELI3 PHB1 PLCH2 PLEKHM1 PPWD1 RNF32 RSRP1 SCN1A SCN4A SCN7A SCN9A SHANK3 SMG1 SPATA7 SRSF12 STOM SUGCT SUMO1 SURF4 SYCP2 SYCP2L TAF2 TFAM TMEM87B UBE2C USP21 VCX2 XG YIPF7 ZFAND6 ZNF587B

Column: EMBJ-40-e106536-s002.xlsx-U2_GT-AG-external_gene_name
Caption: sites (cryptic or annotated), or both (Fig 5A and B, Appendix␣Fig S11, and Dataset **EV1**)  Dataset EV1  Click here for additional data file
Genes (231): AADAT ABHD14B ABHD4 ABL2 ADGRD1 AGO2 ALG13 ANKRD36 AQP3 ARG2 ATAD3B ATP11C BACE1 BMP2K BMPR1B C17orf75 C1orf159 CACNA2D1 CACNB2 CARNMT1 CCDC14 CD46 CDC50A CDH13 CDK6 CENATAC CEP170 CEP295 CHPF2 CHRNA9 CHTOP CNOT6 COL1A1 COX15 COX20 CPNE1 CPSF4 CRBN CREM CRYBG1 CYTH1 DACH2 DDAH1 DELE1 DGCR8 DIMT1 DMWD DYNC1LI2 E2F2 EDNRA EEF1D EFCAB13 EIF4G3 ELF1 ENSA EXOG FAM3C FAM53C FAR2 FASTKD4 FBXL12 FBXW8 FKTN FLRT3 FYRD1 GATAD1 GCNT2 GLRX GPAA1 GRPEL2 GSTZ1 GUF1 GXYLT1 HCFC1R1 HECTD2 HGS HIF1A HIPK3 HNRNPU HYAL3 IFNLR1 IGF1 IGF1R ING5 IPMK IPO8 IPO9 IQCB1 IRAK1BP1 IRAK4 IRX4 ITGB8 IVNS1ABP KCNG1 KIAA0825 KIF18B KITLG KLHL1 KRCC1 KYAT1 LIMCH1 LSR LUC7L MAF1 MAP3K12 MAPK12 MAPK9 MAPKBP1 MCF2L MED16 MFAP3 MFSD12 MICAL3 MIOS MMACHC MORC4 MTRF1L MYNN NBPF14 NCBP2 NCOA5 NCR3LG1 NDEL1 NEK7 NMNAT1 NT5C2 NT5E NUMA1 NXPE3 OTUD3 PCID2 PCMTD1 PDE5A PEA15 PEX10 PEX6 PFKFB3 PHB2 PHYKPL PNISR PNPLA8 POLR2J2 POLR3G PPP1R10 PRKCZ PRPF39 RABGAP1 RBBP6 RBMS2 RCC1 RELL1 RFTN1 RFX7 RNF182 RPS2 RPS24 RPS6KA3 RPTOR RXRA SAFB2 SAMD11 SAT1 SENP6 SESN3 SFMBT2 SHOC1 SHOC2 SIN3B SLC22A4 SLC25A44 SLC3A2 SLC4A7 SMG9 SPC24 SPG11 SPOPL SRSF10 STC2 STK11 STX6 SYNRG TBC1D8 TCEAL4 TEFM TENT4A TIMM23B TM2D1 TMEM132A TMEM41B TNRC6A TOM1L1 TPPP TRA2A TRIM26 TRIM32 TSKU TUBD1 TUT1 TXNRD2 UGGT2 USP45 VASN VOPP1 VPS29 VPS35L VPS39 VWDE WASHC5 WDR11 WDR20 WDR4 WDR46 WDR73 WIPF1 XPO4 XRRA1 YEATS2 YOD1 ZC3H11A ZC3HC1 ZCCHC8 ZNF189 ZNF254 ZNF300 ZNF367 ZNF408 ZNF607 ZNF654 ZNF655 ZNF800 ZSCAN31

Column: EMBJ-40-e106536-s001.xlsx-U2_A-type-gene_symbol
Caption: confirmed the significant retention of minor but not major introns after CENATAC depletion (Fig **EV3**)  Dataset EV3  Click here for additional data file
Genes (71): ACSS1 API5 ASCC1 BIRC3 BZW1 CCDC15 CCDC82 CD300H CDH13 CYBC1 CYP2C8 DAZAP2 DISC1 ELAPOR2 ETAA1 FAM86B1 FBXL2 FCGR2C FNDC5 GPR146 GSTT2 HSP90AB1 INPP4A IQUB KDM5C KMT2E LGALS3 MEX3D MROH2A NAA16 NDUFV3 NEB NPIPB3 NPIPB4 ODF2 OR11H2 P2RX4 PACS1 PELI3 PHB1 PLCH2 PLEKHM1 PPWD1 PROX1 RBM11 RNF138 RNF175 RNF32 RSRP1 SCN10A SCN4A SCN7A SCN8A SLC26A2 SMG1 SPATA7 STOM SUGCT SUMO1 SURF4 SYCP2 SYCP2L TAF2 UBE2C VCX VCX2 VPS45 XG YIPF7 ZFAND6 ZNF587B

Column: EMBJ-40-e106536-s001.xlsx-U2_G-type-gene_symbol
Caption: confirmed the significant retention of minor but not major introns after CENATAC depletion (Fig **EV3**)  Dataset EV3  Click here for additional data file
Genes (299): ABCA12 ABHD13 ABHD18 ACOX2 ADCY1 ADH6 AFAP1L2 AKAP6 ANKDD1B AP4E1 ARFGEF1 ARL17A ATRNL1 AVEN BAIAP2L2 BIN1 BLK BMP2K CACNB2 CAMKMT CARS2 CC2D2B CCDC77 CCNB1IP1 CCZ1B CD226 CDC42BPA CDC42EP3 CDK13 CENATAC CENPP CEP44 CETP CFAP96 CHAD CHD1L CHD9 CHIC1 COG8 COX18 CRIM1 CSK CSMD1 CST7 CYB5R2 DBI DCBLD2 DCHS2 DDX46 DENND2D DGKI DHRS4L2 DHRS7B DIPK1A DNAJC19 DOCK10 DOCK5 DOK1 DPH6 DRC9 DST DYRK1A DZANK1 ECPAS EFCAB13 EFR3B EIF2D EIF3L ENPEP ENY2 EPB41L3 EPSTI1 ERAP1 ERMP1 ESRP2 FABP3 FAM3C FAM81A FAM9C FANCL FBXO30 FCER2 FGF13 FILIP1 FMC1-LUC7L2 FOCAD FOXO3 FRMD5 FSD2 GARRE1 GHRL GOLGA4 GOPC GPHRB GPR34 GRHL2 GSK3B GYPC HAUS1 HDAC9 HFE HGF HIPK1 HLA-DMA HLA-DPA1 HLA-DQA1 HLA-DQA2 HLA-DRB5 HLA-G HMCN2 HMGA2 HNRNPL HNRNPM HSCB HTR2B IL12RB2 IVD KARS1 KCNMB2 KLRB1 KYAT3 LCORL LIN7A LOC102724594 LOXL3 LPAR6 LPP LRCH1 LRRC75A LRRC9 LSM14A LY96 LYRM4 MACROD2 MALSU1 MANBA MAP3K7CL MCOLN2 MED23 METTL17 MIER2 MKRN2OS MORC3 MRPL28 MRPL44 MRRF MSH3 MSH5 MYB MYRIP MYSM1 NAB1 NAV2 NBAS NBPF14 NBPF8 NCOA1 NCOA7 NDUFV3 NEDD4 NEK1 NFIB NLRP2 NOL7 NOP53 NPIPA8 NRCAM NT5DC1 NUBPL OVCH1 PAK2 PALLD PAPOLA PARP10 PASK PCM1 PDE6A PDLIM3 PGAP1 PLEKHH1 PM20D2 PML PPP2R3A PPP4R3A PRKACB PRKCB PSMA1 PSMA3 PSMD11 PTDSS1 RAPGEF5 RASSF1 RBM41 RBP5 RBPMS RFX7 RFXANK RGPD1 RGPD2 RGPD5 RGPD6 RGS10 RHOU RNF213 RNF40 RPAP2 RPL17 RPS10-NUDT3 RPS25 RRP1 SAFB2 SDCCAG8 SELENOT SEMA6D SERPINI1 SH3BGRL SIRT1 SKAP2 SLC12A8 SLC23A3 SLC49A3 SLCO4C1 SMYD3 SNRPA1 SNX14 SNX19 SNX5 SOBP SPATA1 SRBD1 SRSF10 SRSF11 SRSF3 STAU2 SV2C SVIL SYCP3 SYNRG TAF1C TAFA2 TANC1 TANC2 TAP2 TARBP1 TBC1D1 TBC1D32 TBC1D3E TEAD1 TENT2 TET1 TFPI THRB THSD4 TIAM1 TIAM2 TM2D2 TM4SF19 TOP1MT TPT1 TRA2A TRIM26 TRPM6 TTC12 TTC39C TVP23C UBE2G2 UBR3 UGGT2 UMAD1 USP48 UST VANGL1 VDAC3 VEZF1 VEZT VWA2 WASHC3 WTAP XRN1 XXYLT1 ZBTB38 ZDHHC21 ZFAND1 ZFHX4 ZNF207 ZNF277 ZNF326 ZNF33A ZNF33B ZNF429 ZNF595 ZNF678 ZNF706 ZNF718 ZNF737 ZNF780A ZNF83 ZSCAN30 ZUP1
